Paper: PMC5630028 (part 2 of 4)
Gene lists read by software from the paper's tables and supplementary files (Rummagene). Names were converted to human gene symbols, whatever the organism studied; row order is not kept.

Column: supp_gr.220533.117_Supplemental_File_S5_TP53-regulated_gene_classes.xlsx-Sheet1-Unnamed_9
Caption: Supplemental Material
Genes (337): ABCG1, ADA, ADAP1, ADCY5, AKIRIN1, AMIGO2, ANAPC13, ANKRD18B, ANXA8, ANXA8L1, AREG, ARHGAP21, ARHGAP29, ARID3A, ARL4C, ASXL2, ATOSB, ATP1B1, ATP6V0E1, ATP6V1G1, ATP9A, ATXN7L3, B4GALT5, BAALC, BARX2, BATF, BCAM, BCAR3, BCAS4, BET1L, BICD1, BICDL1, BICDL2, BLOC1S3, BLOC1S4, BRK1, BTC, C11orf71, C6orf15, C9orf152, CABLES1, CALM2, CALML3, CAMK2B, CAVIN1, CBFA2T3, CCK, CCL22, CCL5, CD79B, CDC42EP1, CDYL, CDYL2, CERS2, CHPF2, CIAO2B, CLTB, CMIP, CMTM6, COBL, COMT, COPS7A, COXFA4L3, CRB3, CREG2, CRLF1, CSNK1G2, CST6, CSTB, CYB561D1, CYP4F22, DAPK3, DAXX, DCUN1D3, DEPP1, DHRS4, DISP2, DNASE1L2, DRAXIN, DUSP8, DYNLT1, DYNLT3, DYRK2, EDN1, EFCAB14, EHD1, EHD2, EID1, ELF4, ELK3, EMP2, EMP3, EPHA1, ESRP2, ESRRA, EVA1B, EVI5L, FAM114A1, FAM219B, FAM220A, FAM25A, FBLIM1, FBLN2, FBXW11, FBXW5, FEM1A, FGD2, FGF18, FOXN1, GATC, GID4, GJB3, GMIP, GNAS, GNE, GOLGA7, GPR108, GPSM1, GPX2, GPX3, GSTA4, GTF2H5, GTF3C6, H2AC6, H3C10, H3C4, H4C8, HIPK2, HIVEP3, HLA-DRB1, HLA-E, HOMER3, HR, HSCB, HTATIP2, HYAL2, IFI27, IFI6, IFIT1, IFIT3, IGFBP3, IL11, INF2, INHBB, INPP5A, IRF7, IRF9, JMJD7, JOSD2, KATNBL1, KAZALD1, KCNK15, KCTD18, KIAA0930, KLHDC7B, KLK5, KRT20, KRT37, KRT6A, KRT6B, KRT78, KRT86, KRTAP3-1, LAD1, LEMD1, LFNG, LGALS7, LGALS7B, LHX1, LIPG, LIPH, LOXL2, LPCAT1, LRRC4, LTAP1, MAFG, MAP7D1, MARVELD1, MARVELD3, MBD4, MED18, MEIS3, MESP1, MESP2, METRNL, MFSD6, MORN2, MOSPD3, MSRB1, MUS81, MXRA7, MYD88, N4BP3, NAGK, NALF1, NBPF10, NCK2, NCKAP5L, NDUFA1, NHERF1, NKAIN4, NPEPL1, NR1H2, NRBP1, OAS1, OASL, ODAD1, OTUB2, OVCA2, PABPN1, PARP10, PAWR, PCSK1N, PDGFB, PEDS1, PEX11A, PEX13, PID1, PIK3R2, PIP5K1C, PITX1, PLA2G2F, PLIN3, PNPLA6, POMGNT1, PPP1R18, PPP1R3G, PPP2R5E, PRAP1, PRRC1, PRSS23, PRSS27, PSAPL1, PTGES, PTGS1, PTTG1IP, PWWP2B, PXDC1, RAB11FIP4, RAB22A, RAB24, RAB40B, RABIF, RAET1L, RALBP1, RAP2A, RAPGEF1, RELB, RND1, RNF121, RUSF1, S100A3, S100A9, S1PR2, SACK1E, SAMD4B, SCAMP2, SCCPDH, SDR16C5, SEC11C, SEC14L1, SECTM1, SETD7, SGSM3, SH3BGRL3, SH3GL1, SH3KBP1, SIM2, SLC39A11, SLC9D1, SNAPIN, SOCS5, SOWAHC, SP6, SPHK1, SPRED2, SPRING1, SPRR1A, SPRR1B, SPRY4, SPRYD3, SSR1, STARD10, STK35, SULT2B1, SVIL, SYT12, SYTL5, TAF13, TAOK3, TBC1D10A, TCTA, TENT5B, TGFB2, TGFBR2, TLNRD1, TM4SF1, TMEM120A, TMEM130, TMEM132A, TMEM164, TMEM184B, TMEM250, TMEM255B, TMEM45A, TMEM50A, TMEM9B, TNFRSF12A, TNIP2, TPM4, TPRG1L, TRIB3, TRIO, TSC22D4, TSPAN15, TTYH1, TUBB3, TUSC2, UBALD1, UBXN6, UQCR11, USF2, VAV2, WBP1, WBP1L, WNT7B, YBEY, YIPF2, ZBTB17, ZBTB7A, ZBTB7C, ZC3H10, ZDHHC16, ZMAT5, ZNF274, ZNF559, ZNF710

Column: supp_gr.220533.117_Supplemental_File_S5_TP53-regulated_gene_classes.xlsx-Sheet1-Unnamed_10
Caption: Supplemental Material
Genes (51): ACER2, AEN, ANXA4, ASCC3, ATF3, BAX, BBC3, BLOC1S2, BTG2, CCNG1, CDKN1A, CYFIP2, DDB2, DRAM1, EDA2R, ETV7, FAS, FBXO22, FDXR, GDF15, HSPA4L, IKBIP, INKA2, ISG20, MDM2, NHLH2, PHLDA3, PLK3, POLH, PPM1D, PRAG1, PRDM1, PSTPIP2, PTP4A1, RPS19, RPS27L, RRM2B, SESN1, SESN2, SLC30A1, STOM, SULF2, TGFA, TIGAR, TNFRSF10B, TNFRSF10D, TP53INP1, TRIM22, VWCE, XPC, ZMAT3

Column: supp_gr.220533.117_Supplemental_File_S5_TP53-regulated_gene_classes.xlsx-Sheet1-Unnamed_11
Caption: Supplemental Material
Genes (84): ABCA12, ABCB9, ADRB2, AKAP13, APOBEC3H, CAVIN2, CDC42BPG, CEL, CEP85L, CLP1, CPEB2, CPSF4, CSF1, CYSRT1, DAO, DCP1B, DHRS3, DTX4, DYRK3, E2F7, EDN2, FBXW7, FOSL1, GADD45A, GIT1, GPC1, GPR132, GPR87, GPX1, H2BC11, ICAM4, IER3, IGFBP7, IP6K3, IZUMO1R, KLHDC7A, KPLCE, LCE1E, LIF, LRPAP1, MGRN1, MICOS13, MIMS2, MTA2, NDUFAF8, NINJ1, NUPR1, PDE4C, PGF, PIDD1, PLK2, PLXNB2, PORCN, POU2F2, PSMC4, PTK2B, RAP2B, RRAD, SAC3D1, SBF1, SCN4B, SERPINE1, SLC12A4, SLC25A45, SPATA18, SUSD6, TEPSIN, TIMM21, TLR3, TNFSF4, TRAF4, TRIAP1, TRIM26, TRIM35, TRIM55, TSKU, TSPAN11, ZDHHC5, ZFAND5, ZNF337, ZNF385A, ZNF423, ZNF707, ZNF79

Column: supp_gr.220533.117_Supplemental_File_S5_TP53-regulated_gene_classes.xlsx-Sheet1-Unnamed_12
Caption: Supplemental Material
Genes (1406): AANAT, ABCA1, ABCG1, ABHD12, ABHD4, ABTB2, ACAN, ACAP1, ACHE, ACO2, ACTN4, ACY3, ACYP2, ADAMTS7, ADAP1, ADAP2, ADGRB1, ADGRG1, ADIRF, ADM2, ADORA2B, ADRM1, ADSS1, AEBP1, AGAP1, AGO2, AGRN, AGXT, AHRR, AHSA1, AK1, AK8, AKAP8L, AKR1B10, AKT1S1, ALB, ALOX5, ALPL, AMBP, AMIGO3, AMZ1, AMZ2, ANAPC15, ANGPTL2, ANGPTL8, ANK1, ANKDD1A, ANKRA2, ANKRD11, ANKRD33B, ANXA10, AOC2, AP1S1, AP3B2, AP5Z1, APC2, APLP1, APOBEC3C, APOBEC3G, APOBR, APOE, APOL4, APOM, ARC, ARF1, ARFGAP1, ARHGAP17, ARHGAP23, ARHGAP25, ARHGAP30, ARHGAP4, ARHGDIA, ARHGEF18, ARHGEF3, ARHGEF37, ARK2N, ARL4C, ARL6IP4, ARLN, ARPC5L, ARRDC4, ARSA, ARTN, ARVCF, ASB15, ASB6, ASCL5, ASPA, ASPRV1, ASS1, ATG13, ATG16L1, ATG2A, ATG4B, ATOSA, ATOX1, ATP2A1, ATP5ME, ATP5MF, ATP5MJ, ATP6V0A1, ATP6V0B, ATP6V0C, ATP6V0E1, ATP6V1E1, ATP6V1F, ATP8A2, AVIL, B4GALNT2, BACE1, BAHCC1, BAIAP2, BAK1, BAMBI, BANF1, BANP, BASP1, BBLN, BCAM, BCAP31, BCL2L1, BCL9L, BDKRB2, BFSP1, BIN3, BLCAP, BLOC1S3, BLOC1S4, BMF, BMP1, BRD4, BRF2, BRI3, BRK1, BRPF1, BSDC1, BSG, BTG1, BUD31, C10orf143, C11orf71, C11orf91, C11orf96, C19orf38, C19orf53, C1QTNF12, C1orf210, C1orf52, C2, C2orf76, C3, C6orf120, C6orf52, C8G, CACNA1E, CACNA1H, CACNG6, CACNG8, CACTIN, CADM4, CALR, CAMKK1, CANT1, CAPNS1, CARD14, CASKIN1, CASP3, CATSPERD, CBARP, CBX4, CBY3, CCDC116, CCDC124, CCDC13, CCDC148, CCDC174, CCDC3, CCL26, CCND1, CCND2, CCNK, CCR3, CCR7, CD22, CD7, CD70, CD74, CD79A, CD82, CD99, CDA, CDC34, CDC37, CDC42EP2, CDC42EP4, CDC42SE1, CDH22, CDIP1, CDKL5, CDKN1C, CDNF, CDX1, CEACAM1, CEACAM19, CEBPB, CELF5, CEP170B, CERS5, CES2, CES3, CFAP57, CFL1, CHAC1, CHCT1, CHD5, CHKA, CHMP1B, CHP1, CHPF, CHPF2, CHRM5, CHRNA10, CHST3, CHST8, CIBAR2, CIC, CLCA2, CLCN7, CLDN15, CLDN4, CLDN6, CLEC3B, CLIC5, CLN8, CLSTN2, CMBL, CMIP, CMKLR1, CNGB1, COA6, COL15A1, COL22A1, COL27A1, COL5A3, COL7A1, COMT, COPE, COPS9, COQ10B, COQ8A, CORO1B, COTL1, COX4I1, COX5B, COX6A1, COX6B1, COX7A2L, COX8A, CPEB4, CPLX1, CPLX2, CPNE7, CPQ, CPZ, CRABP2, CRACDL, CRAMP1, CREBRF, CRELD1, CRELD2, CREM, CRK, CRLF1, CRTAC1, CRYBG2, CSF2, CSF2RB, CSGALNACT1, CSNK1G1, CSNK1G2, CSNK2A2, CSNK2B, CSPG4, CST3, CTDP1, CTIF, CTRC, CTSB, CTSD, CTSW, CUBN, CUX2, CX3CR1, CXCL8, CXCR6, CYB561A3, CYB5D2, CYB5R3, CYP11A1, CYP27B1, CYP2B6, CYRIA, CYTH1, DAP, DAPK1, DAZAP2, DCST2, DCTN5, DCUN1D3, DCXR, DDI2, DDIT4, DDN, DDR1, DDX49, DEXI, DGKA, DHRS2, DIDO1, DISP2, DKK3, DLGAP1, DLGAP2, DLGAP4, DLX3, DNAH1, DNAH12, DNAH17, DNAI3, DNAI7, DNAJB1, DNAJB11, DNAJB6, DNAJB9, DNHD1, DOK7, DPM3, DPP9, DPYSL4, DRAP1, DRD2, DUSP11, DUSP14, DUSP5, DUSP7, DUSP8, DYNC1H1, DYNLRB1, DYRK1B, DYRK2, EBI3, EBNA1BP2, ECE1, EDEM1, EDF1, EEF1D, EEIG1, EFHD2, EFNB1, EGR1, EHD1, EI24, EID2B, EID3, EIF1, EIF3B, EIF4EBP2, EIF5A, ELAPOR1, ELK1, ELL, ELN, ELOB, EMC10, EMD, EMID1, EN2, ENKUR, EPAS1, EPHA2, EPHA4, EPHB3, EPPK1, EPS8L2, ERICH5, ERLIN2, ERN1, ESPN, ESRRB, ETS2, ETV3, ETV6, EVPL, EXD3, EXOC3L4, EXTL3, F11R, F2R, F2RL2, F8, FADS3, FAM107B, FAM131B, FAM13C, FAM171A1, FAM186B, FAM219A, FAM222A, FAM229A, FAM43A, FAM53B, FASN, FAT1, FAT2, FAU, FBRS, FBRSL1, FBXO10, FBXO32, FBXO33, FCGBP, FCHSD2, FETUB, FEZ1, FHL2, FIS1, FKBP1A, FKBP8, FLNA, FLNB, FLNC, FLT3, FLYWCH1, FOS, FOSB, FOSL2, FOXC2, FOXD2, FOXF1, FOXF2, FOXL1, FOXN3, FOXS1, FREY1, FRMD8, FSCN2, FSTL3, FSTL4, FTH1, FTL, FUCA1, FURIN, FUT3, FUT5, FYB1, FYN, GABBR2, GABPB2, GADD45B, GAK, GAL3ST1, GAL3ST4, GALNS, GALNT15, GALNT2, GALNT9, GAMT, GAN, GAS6, GAS7, GATA2, GBX2, GCGR, GCLM, GDF9, GDI1, GDNF, GGT1, GGT5, GIPC3, GLI4, GMEB1, GNA11, GNA12, GNA15, GNAI2, GNG7, GNPTG, GOLGA2, GOLGA3, GOLGA7B, GOLGB1, GPAA1, GPBAR1, GPN2, GPR78, GPSM1, GREB1, GRIA1, GRIK5, GRIN2C, GRIP2, GRPEL1, GSG1L, GSK3B, GSTP1, GSTZ1, GUK1, H1-2, H2AC15, H2BC12, H2BC17, H2BC21, H3C10, HDAC4, HDLBP, HELZ2, HES2, HEYL, HFE, HGFAC, HHAT, HHIPL1, HIC1, HIC2, HIGD2A, HKDC1, HLA-C, HLA-DMA, HMCN2, HMG20B, HMGA1, HMGXB3, HOXC13, HPCAL1, HPD, HPS1, HRAS, HS6ST1, HSD17B1, HSPA6, HSPB8, HSPG2, HTR3C, HUS1B, HYOU1, ICOSLG, IER2, IER5, IFFO2, IFI27L2, IFITM10, IFITM3, IFT20, IGF1R, IGFBP6, IGFL2, IGFL3, IGFN1, IL16, IL17D, IL17RA, IL1B, IL32, IL6R, INF2, ING1, INHBA, INHBB, INHBC, INO80, INPP1, INPP5A, INPP5D, INSYN2A, IP6K2, IPO13, IRF1, IRGQ, IRS2, ISCU, ISLR2, ITGA3, ITGA9, ITGAL, ITGAM, ITGB2, ITIH5, ITM2C, ITPKC, ITPRIPL2, JCAD, JMJD8, JUNB, KANK3, KAZN, KCNB1, KCNIP1, KCNJ6, KCNK7, KCNN1, KCNQ1, KCTD10, KCTD13, KCTD5, KDM4B, KDM6B, KDM7A, KDR, KIAA0232, KIAA0930, KIAA2013, KICS2, KIF1A, KIRREL3, KISS1, KITLG, KLF2, KLHL21, KLHL30, KLHL31, KLHL36, KLLN, KMT2D, KRT14, KRT16, KRT17, KRT3, KRT4, KRT7, KRT76, KRT78, KRT79, KRT8, KRTAP20-2, KSR1, LAD1, LAMA5, LAMC2, LAPTM5, LARP4B, LASP1NB, LAT2, LATS2, LCE1B, LCE1C, LENG8, LGALS12, LGR6, LHPP, LHX3, LHX4, LNP1, LOXL1, LRP1, LRP2BP, LRRC32, LRRC37A3, LRRC4C, LRRC56, LRRC8A, LRRTM2, LSG1, LSP1, LTBP2, LTO1, LUC7L3, LUZP1, LY6K, LYNX1, LYRM1, MAB21L2, MAFA, MAFF, MAFG, MAFK, MAMDC4, MAP1A, MAP1LC3B, MAP1LC3B2, MAP2K2, MAP2K3, MAP3K3, MAPK8IP3, MAPKAPK2, MAPKBP1, MARCHF4, MARK4, MAST4, MAX, MBP, MCF2L, MDK, MED26, MEF2D, MEGF11, METRNL, MFNG, MGAT3, MGAT5B, MICALL1, MICALL2, MIDN, MIEF1, MIF, MISFA, MISP, MKNK2, MLF2, MLPH, MMAA, MMP11, MMP14, MMP24OS, MMP25, MMRN2, MOB2, MOB3A, MPRIP, MPV17L2, MRAS, MRPL53, MRPS25, MSI2, MSX1, MSX2, MTF1, MTFR1L, MTTP, MTURN, MUC20, MUL1, MXD1, MXD4, MXRA7, MYBPHL, MYCN, MYL6, MYL9, MYO16, MYO9B, MYOM1, MYOZ3, MYPN, MYRIP, MYT1, MYT1L, MZT2B, NAA38, NABP1, NACC2, NADSYN1, NANOS3, NAPA, NARF, NATD1, NCBP2AS2, NDRG1, NDUFA1, NDUFA11, NDUFA13, NDUFA2, NDUFA7, NDUFB2, NDUFB7, NDUFB8, NDUFS6, NDUFV3, NEB, NECAP2, NECTIN1, NECTIN2, NEFL, NENF, NF2, NFATC3, NFKBIE, NGFR, NHERF1, NHLH1, NIBAN2, NKD2, NKIRAS2, NKPD1, NLK, NLRP12, NMNAT2, NOCT, NOL3, NOL6, NOPCHAP1, NOTCH1, NPC1L1, NPIPB5, NPLOC4, NPM2, NPPB, NR0B1, NR1D1, NR5A1, NR6A1, NSD1, NTN1, NTNG2, NUAK1, NUAK2, NUCB1, NUTF2, NXN, OAF, OAZ1, OBSCN, OGFOD3, OGFR, OLFM1, OPRL1, OR2B6, OR52N4, OSER1, OSGIN1, OST4, OVGP1, P2RX1, P3H2, P4HB, PABPC4, PADI1, PADI3, PAK6, PALM, PANK1, PANK3, PANX2, PAPPA, PARD6G, PAX8, PCGF3, PCID2, PCNX2, PCNX3, PCSK1N, PDCD6, PDCD7, PDE6G, PDGFA, PDGFRB, PDLIM1, PDXK, PEAK1, PEBP1, PEBP4, PELO, PER2, PES1, PET100, PEX39, PEX6, PFKFB3, PGBD2, PGS1, PHC2, PHETA1, PHGR1, PHLDA1, PHLDB3, PHPT1, PHRF1, PI4K2A, PIGP, PIM3, PIP4K2B, PIP5K1C, PIP5KL1, PITPNA, PKD1L1, PKD2L1, PKLR, PLA2G6, PLAC8, PLBD2, PLCD3, PLCH2, PLD3, PLEC, PLEK, PLEKHA6, PLEKHB2, PLEKHF1, PLEKHG1, PLEKHG3, PLEKHM1, PLEKHO2, PLIN3, PLTP, PLXNA1, PLXNA2, PLXNB1, PLXNB3, PLXND1, PMEPA1, PML, PMM2, PNPO, PNRC1, PODNL1, POLN, POLR2E, POLR2F, POLR2L, POM121, POM121C, POMGNT1, POR, POU3F1, PPARD, PPARGC1B, PPDPF, PPIB, PPME1, PPP1R10, PPP1R15A, PPP1R3F, PPP1R7, PPP2R2D, PPP6R1, PRAM1, PRCC, PRCD, PRDX5, PRG2, PRKAB1, PRKCG, PRKX, PRMT2IP, PRODH, PRR30, PSCA, PSD2, PSMA6, PSMB7, PSMC1, PSMD13, PSMD3, PSMD7, PSMD8, PSORS1C1, PTAFR, PTCH1, PTCHD4, PTPN1, PTPN14, PTPRG, PTPRH, PTPRU, PTRHD1, PUS1, PYGM, PYY, RAB1B, RAB33A, RAB34, RAB37, RAB44, RAB5C, RABL2A, RAD54L2, RAG1, RALBP1, RALGDS, RARA, RASGRF1, RASL11A, RBFOX3, RBM3, RBM33, RBM38, RBP4, RCC2, RCL1, RCSD1, RDH10, RELB, RELT, REN, REXO1, RFK, RGS12, RGS16, RGS20, RGS3, RGS5, RHBDD3, RHBDF1, RHBDF2, RHCE, RHOA, RHOB, RHOC, RND3, RNF112, RNF152, RNF181, RNF185, RNF19B, RNF208, RNF213, RNF44, ROM1, ROMO1, RPL13, RPL13A, RPL14, RPL18, RPL18A, RPL19, RPL23, RPL26L1, RPL28, RPL29, RPL3, RPL32, RPL35, RPL36, RPL38, RPL39, RPS10, RPS11, RPS13, RPS15, RPS16, RPS2, RPS20, RPS21, RPS24, RPS27, RPS28, RPS29, RPS5, RPS6KA2, RPS7, RPS9, RPTOR, RRBP1, RRP12, RSRP1, RTF1, RTL5, RTL8A, RTL8C, RUNDC3A, RXRA, RYR1, S100A11, S100A13, S100A6, SAA1, SAA2, SAP30L, SAT1, SAXO4, SBSN, SCG2, SCIN, SCN3B, SCNN1A, SCNN1G, SCRIB, SDC3, SDC4, SDF4, SDK2, SDSL, SEC13, SEC14L5, SEC61A1, SELENOM, SELENON, SELPLG, SEMA3B, SEMA4A, SEMA7A, SERF2, SERINC4, SERPINA3, SERPINC1, SERPINF2, SERTAD1, SERTAD3, SESN3, SETD3, SEZ6, SF3B5, SFSWAP, SGCA, SH2B2, SH2B3, SH3BGRL3, SH3BP4, SH3BP5L, SH3GL1, SHANK3, SHB, SHC1, SIK1, SIK2, SIL1, SIPA1L3, SIRT6, SKAP1, SKI, SLC12A7, SLC12A8, SLC13A1, SLC1A7, SLC2A12, SLC2A5, SLC30A3, SLC39A11, SLC3A2, SLC43A2, SLC51B, SLC52A1, SLC5A5, SLC6A13, SLC7A11, SLC7A5, SLC7A6OS, SLC7A8, SLC8A3, SLC9A1, SLCO2B1, SLFN5, SLU7, SMAD6, SMAD7, SMG6, SMOX, SMPD3, SMTN, SNAI1, SNAI3, SNED1, SNRPD2, SNU13, SOCS3, SOCS7, SOD3, SORBS1, SORCS2, SOWAHB, SOX13, SOX2, SOX8, SP110, SP2, SPACDR, SPATA2, SPATA31E1, SPDYC, SPINT2, SPRY4, SPSB1, SPTBN5, SQSTM1, SRA1, SREBF2, SRGAP3, SRL, SRRM5, SRXN1, SSR4, SSU72, SSUH2, ST3GAL1, STAC3, STARD10, STAT3, STK10, STK17A, STK35, STK40, STMN3, STPG1, STX1B, STX6, STXBP2, SUGCT, SUPT4H1, SUPV3L1, SURF4, SYCE2, SYN1, SYNC, SYNDIG1L, SYNE3, SYNE4, SYNPO, SYP, SZT2, TAC3, TAF10, TAF13, TAF3, TAGLN2, TALDO1, TAP1, TAPBP, TBC1D16, TBC1D2, TBC1D20, TBX4, TCEA2, TCEA3, TCP10L, TCTA, TENM4, TENT5C, TERF2, TEX22, TFB2M, TFEC, TFIP11, TG, TGM4, THSD1, TIGD3, TIMM29, TIMP1, TIMP2, TINAGL1, TINCR, TKT, TLCD2, TLCD3B, TLE4, TLL2, TLR9, TM7SF2, TMA7, TMC8, TMEM115, TMEM127, TMEM184B, TMEM200B, TMEM225B, TMEM259, TMEM31, TMEM50B, TMEM59L, TMEM63B, TMEM68, TMSB10, TMT1A, TNFAIP1, TNFAIP3, TNFRSF10A, TNFRSF13B, TNFRSF14, TNFRSF1A, TNFSF9, TNIP1, TNK1, TNNT2, TNXB, TOB1, TOLLIP, TOM1L2, TOP1, TP53I3, TPRA1, TPRG1L, TPST2, TRAF3IP2, TRAPPC14, TRAPPC6A, TREM2, TRIB1, TRIM11, TRIM52, TRIM67, TRIM69, TRPV1, TSC22D3, TSC22D4, TSGA10, TSGA10IP, TSPAN1, TSPAN14, TSPAN9, TTYH3, TXN, UBA52, UBALD1, UBASH3A, UBC, UBE2H, UBE2O, UBFD1, UBL5, UBN1, UBOX5, UBR4, UBTD1, UBXN7, UCP3, UGCG, ULBP1, ULK1, UMODL1, UNC13A, UNC5B, UNKL, UQCC1, UQCC4, UQCC5, UQCR11, UQCRH, UQCRHL, URB1, USH1G, USP32, USP36, USP40, VAMP1, VAMP2, VASN, VAT1, VAV2, VDR, VEGFA, VPS37B, VWF, WAS, WDR25, WDR45B, WDR81, WFS1, WHAMM, WHRN, WIPI2, WNK4, WNT7A, YBX1, YBX3, YJU2, YKT6, YPEL5, YRDC, ZBED8L, ZBTB20, ZBTB37, ZBTB46, ZBTB7A, ZBTB7B, ZBTB7C, ZC3H6, ZC3H7B, ZCCHC14, ZDHHC11, ZFAND2A, ZFAND3, ZFC3H1, ZFPM1, ZFTRAF1, ZFYVE1, ZFYVE27, ZKSCAN1, ZKSCAN5, ZMIZ1, ZNF121, ZNF195, ZNF202, ZNF213, ZNF219, ZNF222, ZNF263, ZNF275, ZNF319, ZNF324, ZNF394, ZNF407, ZNF408, ZNF425, ZNF436, ZNF441, ZNF469, ZNF488, ZNF541, ZNF561, ZNF564, ZNF580, ZNF581, ZNF596, ZNF622, ZNF623, ZNF654, ZNF70, ZNF746, ZNF778, ZNF791, ZNF843, ZNFX1, ZNHIT1, ZSCAN10, ZSCAN25, ZSWIM4

Column: supp_gr.220533.117_Supplemental_File_S5_TP53-regulated_gene_classes.xlsx-Sheet1-Unnamed_13
Caption: Supplemental Material
Genes (388): A4GALT, ABCA7, ABCB6, ABHD17A, ACTMAP, ADAT3, AJM1, AJUBA, ALG2, ALX4, AMBRA1, AMMECR1L, ANAPC11, ANXA2R, APOD, APRT, ARHGDIB, ARHGEF16, ARHGEF17, ARID3A, ARL4D, ARL5B, ARL8A, ARMC5, ATF4, ATG4D, ATP5F1D, ATP5F1E, AURKAIP1, B3GALT2, BACC1, BCAR1, BCAS4, BCL3, BCL7C, BDKRB1, BDNF, BIK, BIN1, BOK, BRD2, C11orf68, C14orf119, C19orf25, C19orf33, C1QL1, C2CD2L, C5orf46, CALM3, CAMK2N1, CAPN15, CARD10, CAV1, CAVIN1, CCDC12, CCNQ, CDK2AP2, CDKN2B, CHCHD10, CITED4, CLPB, CLTB, COMMD5, COXFA4, CPA5, CPAMD8, CRIP2, CRYAB, CSF1R, CSK, CSNK1D, CSNK1E, CSRNP2, CSTA, CTF1, CXXC5, CYTH3, DDA1, DECR2, DEDD2, DEPP1, DGKZ, DMAC1, DMWD, DNAAF19, DNAJB2, DPP7, DTX2, DUSP4, DYNLT2, DYNLT4, EBF4, EFNA1, EGFL7, EHD4, EIF1AD, ELF3, EMC6, EPB41L4B, EPHX1, EPN1, EPN3, ESRRA, FADD, FAM53C, FAM89A, FAM90A1, FBXL12, FBXL8, FBXO31, FBXW5, FHIT, FJX1, FLRT2, FOXP4, GABARAPL1, GAST, GATD1, GJC2, GMEB2, GNAZ, GNB1L, GPR135, GPR146, GPR176, GPR37L1, GPRC5C, GRAMD4, GSK3A, H2AC14, H2AC17, H2AC20, H2AC25, H2AC6, H2AC8, H2AJ, H2BC5, H3C4, H4C11, HAPLN3, HBEGF, HCN4, HES1, HES4, HGS, HLX, HMOX1, HMX1, HOXC9, HRCT1, HSF1, ID1, ID3, IER5L, IFI27, IGFBP4, IGSF23, IL27RA, IL4I1, IMP4, INCA1, INHA, INSL3, IQGAP2, ITPK1, JOSD2, KCNN4, KCTD11, KEAP1, KRT19, LAMTOR2, LBH, LDB1, LDOC1, LETM1, LFNG, LINGO1, LLPH, LOC728743, LRRC38, LUC7L, LY6G5B, LYRM9, LZTS1, MAB21L4, MAG, MANF, MAP1LC3A, MARCHF2, MATN4, MCRIP1, METRN, METTL26, MFSD12, MGAT1, MICB, MLEC, MRPL14, MRPL36, MRPL54, MTSS2, MUC7, MVB12B, MYL5, MYO7B, MZF1, MZT2A, NAA60, NCKAP5L, NCLN, NDEL1, NDP, NDUFA3, NDUFAF3, NFKB2, NFKBIA, NGF, NHERF2, NICN1, NICOL1, NISCH, NKAIN4, NKX3-1, NME1, NME1-NME2, NME2, NMT1, NMT2, NOP16, NOSIP, NOTCH4, NPTX2, NSMF, NTF3, NUDT18, NUDT3, NUTM2B, OAZ3, OLR1, ORAI3, OSCAR, OSR2, OXLD1, PASK, PCED1A, PCYT1A, PDAP1, PDE6C, PDLIM4, PDZD8, PEDS1, PEX16, PFN1, PHYHIP, PI4KB, PINX1, PKDCC, PLAC1, PLAC9, PLCL2, PLLP, PLPP4, PPAN, PPIF, PPP1R9B, PREB, PRKAB2, PRKACA, PRKN, PROSER2, PRR5, PRRG2, PRX, PXDC1, PXN, RAB35, RAB40C, RAI1, RASD1, RASSF4, RBM42, REEP2, REEP4, REX1BD, RHBDD2, RHOG, RNASEH1, RNASEH2C, RNF10, RNF126, RNF187, RPL27, RPL35A, RPL37, RPS8, RPUSD1, RUNX3, S100A3, SACK1H, SCAND1, SCARF2, SDC1, SDF2L1, SDHAF1, SELENOH, SERINC2, SFN, SH3BP2, SH3PXD2A, SHLD1, SLC11A1, SLC25A39, SLC35B1, SLC35C1, SLC66A2, SLX9, SMAD3, SOCS1, SOX3, SP6, SPACA6, SPHK1, SPSB2, SRM, STX4, SYT17, TANGO2, TBC1D13, TBX2, TCP11L1, TFAP2A, TFE3, TGFBR3, TIMM8B, TLE5, TMEM129, TMEM134, TMEM156, TMEM198, TMEM222, TMEM250, TMEM80, TMEM91, TNFAIP2, TNNT3, TOR1A, TP53, TPD52L2, TPRN, TRABD2B, TRAPPC1, TRAPPC5, TREX1, TRIB3, TRMT61A, TRPM2, TSEN54, TSNARE1, TSPAN4, UBE2J2, UBXN6, UPP1, UROS, VPREB3, VPS28, VPS37D, VSIR, VSTM2L, WASHC1, WDR4, WDR5, WNT5B, WTIP, WWC1, YBEY, ZC3H12A, ZC3H3, ZDHHC8, ZFP36L2, ZFTA, ZGPAT, ZNF524, ZNF579, ZNF593, ZNF703, ZNF771, ZNF777, ZP3

Column: supp_gr.220533.117_Supplemental_File_S5_TP53-regulated_gene_classes.xlsx-Sheet1-Unnamed_16
Caption: Supplemental Material
Genes (11): EME1, FAR1, FLOT1, GNA11, HNRNPUL1, NUCKS1, PUSL1, RAD51C, RANGAP1, SART3, SPC24

Column: supp_gr.220533.117_Supplemental_File_S5_TP53-regulated_gene_classes.xlsx-Sheet1-Unnamed_17
Caption: Supplemental Material
Genes (1005): AAAS, ABCD3, ABCE1, ABCF1, ABHD2, ACAT2, ACD, ACLY, ACSL3, ACTB, ACTG1, ACTL6A, ACTR3, ADCK2, ADM5, ADNP2, AFG3L2, AGPAT2, ALG8, ALYREF, AMIGO3, ANAPC7, ANKLE1, ANKRD54, ANLN, ANO1, ANP32A, ANP32B, ANP32E, ANXA11, ANXA3, ANXA5, AP3M2, ARHGAP11A, ARHGAP19, ARHGEF39, ARID1A, ARL6IP1, ARL6IP6, ASF1B, ASH2L, ASPM, ATAD2, ATAD3A, ATAD3B, ATAD3C, ATAD5, ATL2, ATL3, ATP1B3, ATP2B1, ATRIP, ATXN2L, AUNIP, AURKA, AURKB, B4GALT1, BARD1, BAZ1B, BCAP29, BCL2L12, BCLAF1, BIRC5, BLM, BMS1, BOP1, BORA, BRCA1, BRCA2, BRCC3, BRI3BP, BRIP1, BRPF1, BRPF3, BUB1, BUB1B, BUD13, C18orf54, C1orf21, C5orf34, C9orf40, CABLES2, CACYBP, CALU, CAND1, CAP1, CAPRIN1, CARHSP1, CASP2, CASP8AP2, CAVIN1, CBX1, CBX2, CBX3, CCAR2, CCDC137, CCDC150, CCDC18, CCDC77, CCHCR1, CCNA2, CCNB1, CCNB2, CCND3, CCNE1, CCNE2, CCNF, CCT2, CCT3, CCT4, CCT5, CCT6A, CCT8, CD9, CDC20, CDC23, CDC25A, CDC25B, CDC25C, CDC27, CDC45, CDC5L, CDC6, CDC7, CDCA2, CDCA3, CDCA4, CDCA5, CDCA7, CDCA7L, CDCA8, CDK1, CDK11B, CDK2, CDK5RAP2, CDKN2C, CDKN3, CDT1, CENPA, CENPE, CENPF, CENPH, CENPI, CENPK, CENPL, CENPM, CENPN, CENPO, CENPQ, CENPU, CEP128, CEP131, CEP135, CEP295, CEP41, CEP55, CEP72, CEP78, CEP85, CFAP20, CHAF1A, CHAF1B, CHD4, CHEK1, CHERP, CHORDC1, CHRNA5, CHTF18, CIP2A, CIT, CKAP2, CKAP2L, CKAP4, CKAP5, CLSPN, CLUH, CNOT10, CNP, CNTRL, COLGALT1, COMMD4, COPS3, CORO1C, CPAP, CPSF3, CPSF6, CSE1L, CSNK2A2, CSTF2, CSTF2T, CTCF, CTDSPL2, CTNNA1, CTNNAL1, CTPS1, CUL1, CWF19L1, DAG1, DARS1, DBF4, DBF4B, DBR1, DCAF15, DCK, DCLRE1A, DCLRE1B, DDIAS, DDX1, DDX11, DDX18, DDX23, DDX24, DDX39A, DDX3X, DDX46, DDX5, DDX51, DDX52, DDX55, DDX56, DEGS1, DEK, DEPDC1, DEPDC1B, DGCR8, DHCR24, DHFR, DHX15, DIAPH1, DIAPH3, DKC1, DLGAP5, DLST, DNA2, DNAAF5, DNAJA1, DNAJB1, DNAJC1, DNAJC2, DNAJC9, DNMT1, DNTTIP2, DONSON, DOT1L, DPYSL2, DPYSL3, DSCC1, DSN1, DTL, DTYMK, DUS3L, DUT, DYNC1LI1, DYNC2I2, E2F1, E2F2, E2F8, EBP, ECT2, EED, EFNA2, EFTUD2, EHMT2, EIF2S1, EIF3B, EIF4A3, EIF4G1, EIF5B, ELAVL1, ELOVL5, EML4, EMP2, EPB41L2, EPCAM, EPS15L1, ERCC6L, ERF, ERP29, ESAM, ESCO2, ESPL1, ESRP1, ETS1, EWSR1, EXO1, EXOSC10, EXOSC8, EXOSC9, EZH2, FAF1, FAM111A, FAM111B, FAM222A, FANCA, FANCB, FANCC, FANCD2, FANCE, FANCG, FANCI, FARSA, FBXO5, FDPS, FEN1, FERMT2, FGFR1, FGFR3, FH, FHL1, FIGNL1, FIP1L1, FIRRM, FKBP4, FKBPL, FN3KRP, FOXM1, FOXRED1, FOXRED2, FUBP1, FUS, FXR1, G2E3, G3BP1, GALNT14, GAS2L3, GASK1A, GDI2, GEMIN4, GEN1, GGA2, GGH, GINS1, GINS2, GINS3, GINS4, GJC1, GLI2, GLOD4, GMNN, GMPPB, GMPS, GNAI3, GNB2, GNL1, GNL2, GOLM1, GPANK1, GPR19, GPRIN1, GPS1, GPSM2, GPX8, GRWD1, GSPT1, GSTCD, GTF2F1, GTF3C5, GTPBP4, GTSE1, H1-10, H2AX, H2AZ1, HACD3, HASPIN, HAT1, HAUS1, HAUS3, HAUS4, HAUS5, HAUS6, HAUS7, HAUS8, HCFC1, HDAC2, HELLS, HES4, HIRIP3, HJURP, HMCES, HMGB1, HMGB2, HMGB3, HMGCS1, HMMR, HNRNPA0, HNRNPA1, HNRNPA2B1, HNRNPA3, HNRNPAB, HNRNPD, HNRNPDL, HNRNPF, HNRNPH1, HNRNPH3, HNRNPL, HNRNPM, HNRNPR, HNRNPU, HNRNPUL2, HP1BP3, HPF1, HPRT1, HROB, HSD17B11, HSP90AA1, HSPA4, HSPA8, HSPA9, HSPBP1, HSPH1, HTATSF1, HYLS1, ICMT, IDI1, IFRD1, IFT22, IL17RB, ILF2, ILF3, ILK, ILKAP, IMPA2, INCENP, ING1, INTS7, IPO4, IPO9, IQCC, IQGAP3, IRX4, ITGB1, ITGB3BP, ITPKA, IWS1, JADE1, JMJD6, JPH1, KAT5, KAT7, KATNA1, KCNJ2, KCNK5, KDM1A, KHSRP, KIF11, KIF14, KIF15, KIF18A, KIF18B, KIF20A, KIF20B, KIF22, KIF23, KIF24, KIF26A, KIF2C, KIF4A, KIF4B, KIF5B, KIFBP, KIFC1, KLHL21, KMT5A, KNL1, KNSTRN, KNTC1, KPNA2, KPNB1, KTN1, LAS1L, LBR, LDHA, LEMD3, LHX2, LIMK2, LIN54, LIN9, LMAN2L, LMF2, LMNB1, LMNB2, LONP1, LOXL3, LRR1, LRRC20, LRRC42, LRRC45, LRRC59, LRRC8C, LYAR, MACROH2A1, MAD2L1, MAGOHB, MANEAL, MAP1S, MAP2K1, MASTL, MAT2A, MBD3, MBOAT1, MBOAT2, MCM10, MCM2, MCM3, MCM4, MCM6, MCM7, MCM8, MCMBP, MCUB, MDC1, MELK, MELTF, MEPCE, MEX3D, MFAP1, MFSD2A, MGME1, MIDEAS, MIS18A, MIS18BP1, MISP, MKI67, MMS22L, MND1, MPHOSPH10, MRM3, MRPS2, MRTO4, MSH2, MSH6, MTBP, MTERF3, MTFR2, MTHFD1, MTREX, MXD3, MYB, MYBL1, MYBL2, MYH9, MYO19, NAA15, NAP1L4, NASP, NCAPD2, NCAPD3, NCAPG, NCAPG2, NCAPH, NCAPH2, NCBP1, NCOA5, NDC1, NDC80, NEDD1, NEDD4, NEIL3, NEK2, NEMP1, NET1, NFATC2IP, NFKBIB, NFYB, NIF3L1, NMU, NOC2L, NOC4L, NOL11, NOLC1, NONO, NOP14, NOP58, NOXO1, NRF1, NRGN, NRM, NSD2, NUCLEOLIN, NUDC, NUDT21, NUF2, NUP107, NUP153, NUP155, NUP188, NUP35, NUP37, NUP43, NUP50, NUP54, NUP58, NUP62, NUP85, NUP88, NUP93, NUP98, NUSAP1, NXF1, OAS3, OBI1, ODF2, OIP5, ORC1, ORC3, ORC6, OSBPL6, OXCT1, PACSIN2, PAF1, PAFAH1B1, PAICS, PAK4, PAK6, PAQR4, PARP1, PARP2, PARPBP, PASK, PAXX, PBK, PBX3, PCBP1, PCGF6, PCLAF, PCMT1, PDS5A, PDS5B, PEG10, PELP1, PES1, PFKP, PGP, PGRMC1, PHF13, PHF19, PHGDH, PHLPP1, PHLPP2, PHRF1, PIF1, PIM1, PIMREG, PKMYT1, PKN3, PKNOX1, PLEKHG2, PLEKHG3, PLEKHO1, PLK1, PLK4, PLSCR1, PMP22, PNN, POC1A, POC5, POGLUT3, POLA1, POLA2, POLD1, POLD3, POLE, POLE2, POLQ, PPAT, PPIF, PPIG, PPM1G, PPP2CA, PPP3R1, PPP5C, PPP6R3, PPWD1, PRC1, PRIM1, PRIM2, PRIMA1, PRIMPOL, PRKAR2B, PRMT5, PRPF19, PRPF4, PRPF6, PRPS1, PRPS2, PRPSAP1, PRR11, PRRC2A, PSIP1, PSMC3, PSMC3IP, PSMD12, PSMD3, PSRC1, PTBP1, PTCD3, PTGES3, PTTG1, PUF60, PWP2, PYGB, RAC1, RACGAP1, RAD1, RAD18, RAD21, RAD51, RAD51AP1, RAD54B, RAD54L, RAD9A, RAE1, RALY, RANBP1, RANBP3, RAPH1, RAVER1, RBBP4, RBBP6, RBBP7, RBL1, RBM10, RBM15, RBM17, RBM22, RBM25, RBM42, RBMX, RCC1, RCE1, RDH11, RDX, RECQL4, RELT, REPS1, RFC1, RFC2, RFC3, RFC4, RFC5, RFWD3, RFX2, RHNO1, RHOBTB2, RIBC2, RMI1, RMI2, RNASEH2A, RNF26, ROR2, RPA1, RPA2, RPN1, RPP25, RPS6KA3, RRM1, RRM2, RRP1, RRP1B, RTCB, RTKN2, RTN3, RTN4, RTN4R, RUSC1, SAAL1, SACK1D, SAE1, SAFB, SAMD1, SAP30, SAPCD2, SART1, SASS6, SCAF1, SCAMP4, SCARA3, SCD, SCLT1, SENP1, SEPTIN10, SEPTIN3, SEPTIN7, SERPINE2, SERPINH1, SESTD1, SET, SF1, SF3A2, SF3B1, SF3B2, SF3B4, SFPQ, SFR1, SGO1, SGO2, SGTA, SH2D4A, SH3BP1, SH3GL1, SH3PXD2B, SHCBP1, SHMT1, SHMT2, SHPK, SHQ1, SIK2, SIN3A, SIVA1, SKA1, SKA3, SKP2, SLBP, SLC19A1, SLC1A5, SLC25A24, SLC29A1, SLC30A3, SLC39A8, SLC43A3, SLC44A1, SLC44A2, SLC7A5, SLF1, SLF2, SLTM, SMARCA4, SMARCA5, SMARCB1, SMARCC1, SMC1A, SMC2, SMC3, SMC4, SMC6, SMCHD1, SMCO4, SMPD4, SNRNP40, SNRPA, SNRPB, SNW1, SORBS3, SPAG5, SPATA33, SPC25, SPDL1, SPINDOC, SRRT, SRSF10, SRSF11, SRSF2, SRSF4, SRSF6, SRSF7, SSRP1, SSX2IP, ST14, STARD8, STAU1, STIL, STIP1, STMN1, STRIP2, STT3A, SUN2, SUPT16H, SUV39H1, SUZ12, SYNCRIP, SYNE2, TACC3, TAF15, TAF5, TAF6, TAF6L, TAGLN2, TAP2, TBC1D10B, TBCD, TCEA1, TCF19, TCF3, TCHP, TCOF1, TCP1, TCTN2, TEAD4, TEDC1, TEDC2, TELO2, TEX30, TFRC, THAP7, THOC1, THOC6, THOP1, TICRR, TIMELESS, TIPIN, TK1, TLCD3A, TMEM109, TMEM200B, TMEM201, TMEM209, TMEM39B, TMEM51, TMEM97, TMPO, TNPO3, TOE1, TOMM40, TONSL, TOP2A, TOP3A, TOPBP1, TOR1AIP1, TP73, TPM3, TPX2, TRA2B, TRAF2, TRAIP, TREX1, TRIM28, TRIM47, TRIM59, TRIP13, TROAP, TSEN54, TTF1, TTF2, TTI1, TTK, TUBA1A, TUBA1B, TUBA1C, TUBA4A, TUBB, TUBB2A, TUBB4B, TUBG1, TUBGCP3, TUBGCP4, TYRO3, U2AF2, U2SURP, UACA, UBA2, UBALD2, UBE2C, UBE2S, UBE2T, UBN1, UBQLN1, UBR7, UBTF, UGP2, UGT8, UHRF1, UMPS, UNG, UPF3B, UPP1, UQCC3, USP1, USP13, USP37, USP39, USP7, UTP18, UTP6, VPS35, VRK1, VWA1, WBP11, WDHD1, WDR24, WDR5, WDR53, WDR62, WDR76, WEE1, WRAP53, XPO1, XRCC1, XRCC2, XRCC3, XRCC5, YWHAH, YY1, ZBTB14, ZC3H14, ZC3H18, ZGRF1, ZNF143, ZNF165, ZNF367, ZNF48, ZNF534, ZW10, ZWILCH, ZWINT, ZYX
